Paper: PMC3787748
Source: Rummagene, which extracts columns of genes from supplementary tables. Genes are given as human symbols even where the study used another organism, and not in the table's order.

Column: rsob130097supp2.xlsx-APC_substrates_ubiquitome-Uniprot_ID
Caption: Supplementary Table 1
Genes (41): GTSE1, AURKB, CETN3, CKAP2, PLK1, TTK, UBE2C, SP100, MFN1, MOAP1, AURKA, OPA1, DNM1L, CLSPN, SKIL, PCLAF, ECT2, TFAM, KIF22, UIMC1, CENPF, EHMT2, CDC6, BUB1, HSF2, CDCA5, CCNB1, ZC3HC1, UBP1, NDC80, CKS1B, SGO1, CDC20, FZR1, TPX2, NEK2, BARD1, CDT1, CCNA2, SKP2, MCL1

Column: rsob130097supp3.docx-0-Gene_name
Caption: Supplementary Table 2
Genes (68): OPA1, FZR1, ECT2, AURKA, BARD1, CKS1B, PFKFB3, CDCA5, ANLN, ARHGAP35, CCNB3, PLK1, MFN1, BUB1, SKIL, PTTG2, NEK2, MAPK8, E2F1, KIF22, TPX2, DLGAP5, TP63, CDT1, CDC20, USP37, MCL1, TK1, MOAP1, RASSF1, CLSPN, SP100, UBE2C, CCNB1, E2F3, MAPK9, GLS, GTSE1, HMMR, CCNA2, CDCA3, SKP2, EHMT2, TTK, UIMC1, NUSAP1, CENPF, TFAM, TRIB3, ZC3HC1, AURKB, PCLAF, HSF2, POU2F1, CDR2, CETN3, SGO1, CDC6, EHMT1, GMNN, PIMREG, DNM1L, CKAP2, NDC80, CDKN1A, ID2, PIF1, NINL
